Paper: PMC3543333
Source: Rummagene, which extracts columns of genes from supplementary tables. Genes are given as human symbols even where the study used another organism, and not in the table's order.

Column: 1479-5876-10-229.nxml--Unnamed_0
Caption: and showed normal spindle shape MSCs morphology similar to that of control cells (Figure **1**)  Viability and phenotype of BM-MSCs ejected via 26 G bore size needle for multiple timesViabilityCD44CD73CD166CD34CD45HLA-DR
Genes (5): ALCAM CD34 CD44 NT5E PTPRC
